Source: Rummagene, which extracts columns of genes from supplementary tables. Genes are given as human symbols even where the study used another organism, and not in the table's order.

Genes (6): ALK BRAF EGFR KRAS NRAS ROS1
Column: cancers-11-01196.nxml--Conventional_Methods_Result

Paper: PMC6721584
